Paper: PMC9502216
Gene lists read by software from the paper's tables and supplementary files (Rummagene). Names were converted to human gene symbols, whatever the organism studied; row order is not kept.

Column: ijms-23-10716.nxml--TLRs
Caption: is evident in dendritic cells, monocytes, and macrophages [140]. Additional examples are listed in **Table 4**  Reported antiviral agonists employing Toll-like receptors (TLRs)TLR2TLR3TLR4TLR5TLR6TLR7TLR7/8TLR8TLR9
Genes (8): TLR5 TLR8 TLR2 TLR3 TLR9 TLR7 TLR6 TLR4
